Gene lists read by software from the paper's tables and supplementary files (Rummagene). Names were converted to human gene symbols, whatever the organism studied; row order is not kept.

Genes (2021): DCXR, BCL11A, C12orf76, IGSF11, TPI1, S100B, CSNK2B, CCT3, EEF1D, CPEB4, LCE1E, ODAD3, PEBP1, SNRNP25, ZNF827, TRIT1, CRYZ, PSMB3, C1QBP, OSGEP, PSMD4, TRAPPC12, PTER, COPS6, APMAP, TXNRD1, ACVR1C, RPF1, ZDHHC11, GNB2, RIMOC1, STAM, FAM186B, DRG1, SLC1A3, NFKBIA, DDHD2, SGK1, EXT1, CDC37, NPM1, INTS12, ATP5F1C, ZNF622, LENG8, MANSC1, HLA-DRB1, GPR88, BCR, TMEM126A, BDNF, LDHA, ATP6V1B2, ARL2BP, TIGD1, FABP3, EIF3D, MED9, PSMB4, ARPC4, SHISAL1, RAB8A, TMEM200A, BEX4, CSNK1G2, COX7A1, ZCCHC12, DUSP12, CAMLG, NAV2, TTBK1, LETMD1, SCGN, AKR1A1, DPY30, SLC20A1, RABL6, EHMT1, MADCAM1, HEPACAM, HMGN1, EAF1, CEP126, NDUFV2, MRPS9, TNRC6B, MRPS28, SAFB2, CERS5, OSTF1, DPCD, PCNA, KCTD21, GLIS1, H2AZ1, BRD2, HBB, CPTP, ALG6, TM2D3, EBNA1BP2, SEMA5A, YARS2, HERC6, MYLIP, TMEM169, RPS5, ENOPH1, MRPL33, DIABLO, UBR7, CHI3L1, ZNF467, HCCS, CSNK1A1, RILPL1, WASL, LRRC75A, COX17, VRK3, MAP1B, SLC7A14, CBX5, SLC2A1, CACHD1, ATF4, GPR4, PLEKHB1, SUZ12, ANAPC5, SPATA2L, THAP4, RPS19, GAP43, SDC4, POLR3GL, MXI1, ADCYAP1R1, CCNDBP1, MTCH2, SPARC, TMEM167A, SNX10, NUP93, CCNG1, KLKB1, CCAR2, KCTD4, FDPS, RNF34, PKIB, PLAGL1, GBE1, CYP46A1, LAMTOR4, CCDC186, PPM1G, KDM7A, MT-ND5, ALDOC, TAC1, PSMG1, DHCR24, PLK2, ARPP19, TYW1, TCERG1, PTRH2, PNISR, CHRM1, TMIGD2, TARS1, PPP2R3C, USPL1, MIER2, DENND5A, SNAP25, TIPRL, ENTREP1, THRB, IFNGR1, PCDH10, DNAJC1, RBMS3, C15orf61, ZNF362, GLUD1, FAM178B, ACTR1B, PHLPP2, DCTN6, MGST2, FHOD3, HEXB, RAB33A, LZTS3, PRDX4, MPP1, RSRC2, PPP1R14C, FBXL5, GFPT2, PBX1, GTF3A, ICE1, PARP1, SERAC1, CNN3, NGDN, TMEM97, NRXN3, SMIM19, AMPH, ITPR1, ANAPC10, ZW10, TSGA13, COL5A3, PPA1, ATP5MC3, STAU2, SRSF2, MARCKSL1, PILRB, PRCP, EIF5, CCT7, TIMM23, HEBP1, PRMT9, MRAP2, ANKRD46, RNPC3, MYG1, DUSP6, NTM, RAB26, TPRG1L, HS6ST2, SPOCK1, TMEM144, MARK3, FAM107A, KLC1, EPB41L3, MED25, IFI6, TIGD2, MRPL52, GNG3, UBXN4, GOLGA5, LSM12, PSMD13, MED29, SLCO4A1, SLC30A9, ZHX2, TANGO2, NDUFA11, ACO1, OXCT1, ORC6, RAB3A, UBE4A, BCCIP, DDX10, ERP29, ASMTL, TDRD9, RETREG1, ABCA8, HSDL1, SNX31, TNC, ME3, NT5C3A, ETFDH, RPA2, OPALIN, ANKS1B, TCP1, GRK3, CFAP20, ZDHHC23, C2CD4C, SH3BGRL2, GPN1, NXPH2, SMYD3, LYPD6B, PCMT1, MEAF6, UBE2E3, GOLGA7B, SLAMF6, ZNF883, UBL5, GABRA1, PROS1, SPP1, YBX3, VPS25, NOC3L, SUSD4, PLP1, EEF1E1, PGRMC1, NRXN2, HLA-C, ACOT13, C12orf57, DPP10, L3MBTL3, BSN, FAM241A, ZNF512, DCAF4, METTL3, CAPRIN2, ZNF510, NR4A2, RTRAF, CTSA, CCDC6, CLDND1, ACYP2, SLC39A10, RPRML, CARS2, PABPC4, KIAA0232, CRIM1, PTPRG, MEST, ATP5MJ, RAI2, TTC9C, TCEAL7, SHISA2, NDRG4, EIF3E, MSANTD2, HRAS, CFL2, PPCS, EFR3A, PNN, PRR12, C18orf32, SANBR, KISS1R, COPG2, LAMP5, YPEL5, NIT2, HTRA4, SEC61G, NDUFA12, COPS4, PSEN1, TTC19, JAKMIP3, GPR52, GRP, NKX1-1, GABRD, TTR, ERRFI1, NR3C1, ZNF629, REEP1, FAM234B, TTC1, TXNDC16, LSM7, TMEM160, GRIPAP1, ALKAL2, GYG1, GTF2E2, IFT43, RSKR, CAP2, BMERB1, IRF2BP1, PTGES3, NANOG, RPL36AL, PNMA8A, AHCY, IARS2, APOC1, RFC4, STOML2, COX4I1, CTNNA2, SCN1B, TRAM1L1, TBCB, SNRPD3, ARK2C, SLC14A1, TTLL1, PDGFRA, GLOD4, GOT1, SUPV3L1, ENDOG, IARS1, GLS2, CAMK2B, PSMD7, SULF2, MAEA, DPF3, DMAP1, NDUFB10, PLRG1, EMC4, RPS3, SOX8, PHYKPL, PCYOX1L, PAF1, GPR26, CHORDC1, SUDS3, PEDS1, INHBB, CKAP5, SNRNP48, EIF2B1, CEP104, PGBD4, INTS3, PEF1, EXOC8, PGBD1, ATR, CKB, C15orf40, RASD2, ASTN1, FNDC1, KCNB1, NQO2, SLC25A3, NKPD1, MRPL34, WDR70, VPS16, NEU1, FAM162A, PODXL2, DDX1, SLITRK3, RGS20, CRY2, SNCA, GRHPR, BAG3, NDUFS6, HK2, DENND2A, CREG2, GPRASP1, ASNSD1, LRRC25, FBRSL1, RPLP2, GSDME, TPD52L2, UNC13B, NELFCD, RPS27, MRPL55, CTNND2, PHYH, DGUOK, DPF2, GNL3, PRIMPOL, MANBA, F3, RAB4B, DLD, MPDZ, NSF, GPR155, RSL24D1, PRPF8, PAK1IP1, ERMAP, PLA2G12A, XRCC6, PSMB2, TERF2IP, PEG10, BAALC, ATP5F1A, NEURL3, COA3, PPIG, TEX10, ZNF776, COQ10B, SH3GL2, PSMA1, ZDBF2, MRPS21, ATP1A1, PSMB6, LDHB, CRAMP1, UBN1, DAAM1, ARCN1, BRD9, TMEM203, PTPRD, UBA1, CHGB, MCU, CDC16, TMEM205, TM2D2, PTGDS, ZNF512B, KDM3B, ZFP36, ZFP62, VPS51, DRC9, PSMD8, SH3GL3, UXS1, TIGAR, AP2M1, UPRT, SMCO4, RPL35, MCTP1, RPS4X, EIF4A3, AJAP1, TMEM132C, ZDHHC7, SLC24A3, LRP1B, TSPAN18, PSMD11, AHRR, DDB1, SMS, STOX2, SLC1A6, GKAP1, KLHL21, UGP2, LRRC49, HMG20A, ROPN1B, CMTM8, FNBP4, BDH2, VTI1B, HARS2, DDX17, ATOSA, TYW2, CFDP1, SLC13A4, ZNF487, RBM3, CEACAM5, TIMM50, COX5B, SCAMP5, KLHL2, PRH2, ZNF469, KRR1, MCTS1, SST, SRRM2, SVOP, SYCE1L, ETFB, SMC3, ST18, ZNF771, TMEM238L, NDST3, CRCP, MAGI2, INO80C, ACTB, OPTN, KRT72, LCOR, DDX5, NHLH1, NELFE, SERTM1, TMEM117, PPIP5K2, PDIA6, ODC1, RNF4, C11orf87, CARM1, EIF4E2, ABCA3, NDUFS3, ACVR1, GGT1, MMGT1, ATP6V0B, ZNF875, NASP, A2M, NME1, ZSCAN18, RETREG3, POLE3, TSPYL5, PSMB1, ZBTB8A, TMEM151A, RORA, VIP, ANKRD27, SAC3D1, EIF3I, TCIRG1, PHB2, GUSB, NDN, SRCIN1, RGCC, NR2F1, PRDX5, ACO2, ZIC2, GOLM1, FUNDC1, PTMA, VDAC1, RPL13A, RTN3, MRPL39, PLEKHA5, EDEM1, CLTC, ADIPOR2, MRPL9, EAPP, CRYL1, WDTC1, ESF1, GPS1, TP53INP2, CUL1, GLT8D1, NXNL1, DDX25, ZNF580, FHL2, MRPL15, TTC9, CDH18, LGALS1, SIPA1L1, MYL12A, ARHGEF25, GREB1L, BUD31, MICAL3, ITM2C, TATDN1, CLU, PRCC, GHITM, HSPH1, QDPR, GALNT1, CCT4, ACTR10, THOC1, DRC11, PRR3, KLHDC10, CFAP36, ATP6V1E1, FZD7, TMEM69, TRAPPC6B, PLPPR4, COX6B1, HMGN4, PSMA5, MANBAL, SERPINF1, CEP83, MED13L, FIG4, SNX17, POU3F1, TCEAL4, KCTD13, CBY1, PEX5L, TMCO1, RBM27, MRPL17, KIFBP, TMEFF1, SNX14, ENTREP2, ARSK, ALDOA, SF3B5, NCALD, CDH8, VPS29, POLD3, GCA, SMIM15, MDH1, CHCHD6, HAUS4, DCUN1D5, CHST10, SLC24A4, AQP3, ACBD6, NUDT2, TENM2, MICOS13, SPHKAP, NRSN1, VPS39, SLC9A5, ING2, CASD1, ID2, HSDL2, AP1G2, ZDHHC13, MKKS, CEMIP2, NOL8, IFT46, ABRACL, PITPNA, BSCL2, GRIA1, VBP1, UNC5D, ZNF354B, ECI2, SEC22B, SAP18, EBP, MAP4K4, PFN2, MPV17, CYP2R1, MANEAL, CMPK2, FAM217B, MINK1, EFEMP1, BCAP31, C3, SCN3A, PPFIA4, HSPA12A, CD9, NPY, GRAMD2B, DPM2, LRRC4C, SIN3B, HAGH, MEF2C, INPP5E, CLNS1A, CINP, ZBTB20, OSTC, ANKMY2, WWC3, CCNH, IFT172, COPG1, C1orf216, FIBP, COL11A1, RASA2, CBX7, DDIT4L, RAB11A, SFSWAP, SS18L1, MMUT, ANXA4, LRFN1, LYRM1, CNDP1, ADRA2A, ZNF266, RPL7A, FBXO7, STRBP, VWA5A, RASL11B, CHCHD1, APOD, CHMP2A, ZNF791, RPN1, NPTXR, NSG1, ABCC5, MMADHC, PTH2R, HTR2A, FAR2, NEURL1B, P4HTM, AGT, FMNL2, CNOT11, CWC27, MIF, SH2B2, RND3, UQCRC2, ZNF7, DHRS7B, TXN, CXCL16, TOP1, ZNF581, ROBO2, GNAS, CEP295, PAAF1, SLC22A15, NUP54, HSPE1, UNC5A, CPNE6, UBFD1, KCND2, PLAAT3, PSMG3, ASH1L, SV2B, MTERF2, DCTN1, MRPS14, ALAS1, SNRPF, GAS2L1, EIF2B3, CSAD, GDA, PNPT1, POLQ, EEIG2, SLC35B1, RHOG, MLLT11, GRM5, RPL8, DDX39B, NME3, ARRDC3, BUD13, SFN, LAP3, E2F3, PRR13, USP39, KIFC2, KRT222, MRPL23, NUP88, GSTO1, DNAJB6, UCHL1, IGSF10, JAKMIP1, TRAPPC5, MAP1LC3B, REPS1, SOCS7, PDYN, PRELID3A, PMP22, HSPB1, SLC68A1, ENTPD6, GABRB2, PHACTR3, PTTG1IP, NXF1, SPNS2, STARD4, STT3B, ADAMTS1, MAOB, CCNJL, PSMC5, ZFPM2, KANSL1, DAPK1, ZFHX2, RGMA, KMT2E, COMMD3, ADGRL1, AMER2, UFD1, MTCL1, ZFAND2A, C3orf80, TRAPPC4, PLD3, MID1, FAM193B, HRK, AKTIP, KTN1, MADD, LPL, RRP36, SPMAP2, ARHGEF10, FAM89A, PITRM1, FIS1, PRKAG1, CABP7, COL21A1, SYT6, DUSP5, RASSF2, ENC1, PFDN5, MX1, CAMK1, NFKB1, FUCA1, TMEM255A, LDB1, ENO2, NAXD, KLHL12, CDAN1, CLTB, GATB, CSRNP1, TMEM167B, KCNG1, GORASP1, SET, ANK2, DCTN2, ZUP1, RPS4Y1, TBC1D24, DHX29, VMA22, ETNPPL, SULT4A1, METAP1, DNAJC8, PRPSAP2, SECISBP2L, TIMM8B, FOLH1, GLO1, PODNL1, PLPP4, TRMT10C, ZFR, GPR158, UQCRFS1, OTUD3, ZNF32, SERPINA3, TARBP1, TSNAX, BTBD10, ADAM23, CBX1, SCRIB, NRGN, RAB21, GATAD2B, RAB37, GDE1, MRPS23, ZMAT4, UQCC4, IMMT, CGNL1, FAM220A, SNTA1, GABRA3, ANKRD11, SLC16A14, FAM43A, IDI1, COL4A2, SLC39A11, ICMT, PSMD1, AP3M2, ZNF140, ANKRD10, VAMP7, PLSCR3, KRTAP8-1, AMIGO2, PPP1R2, SPTAN1, TUBA4A, DTNBP1, NFIC, SEPTIN5, IL17D, STRAP, ANKRD53, MICAL1, POGZ, NANS, NDUFS5, CARTPT, PTMS, RARS1, PSMA2, MT-ND2, NAT10, ATP1A3, BLVRB, MRPL58, SPATS2L, FAT1, GALNT18, BABAM1, CPNE2, VRK2, MRPL47, IMP4, HSP90B1, PARK7, IMPDH2, TMEM183A, SLITRK1, TDRD7, RUNX1T1, HNRNPH2, SPATS2, ANKRD9, SLC35E2B, ACACA, BEND5, DSP, KHSRP, EIF1, PLAC8L1, GLRX, IDH3B, DHX15, BRINP3, ZNF133, SEMA6A, COX6C, SKIC8, HSPBAP1, AKAP13, ZNF785, RPL15, PNMA1, RPL36A, EIF4H, MRPL3, PPIL3, TNS3, SDHB, SDHA, CD83, ALKBH6, COQ9, SCN1A, LRRC57, AREL1, BPGM, VPS26B, UFSP2, GABRA2, PDHA1, TRMT112, APLNR, ACD, PIGP, LSAMP, PLXDC2, NSG2, CX3CR1, CA10, NUDC, TRHDE, ARHGEF6, PPWD1, TUBB4A, FBXO34, SERINC1, AUH, PLLP, NRN1, OSBPL9, HSPA8, NUP42, UBXN11, RNF130, CCDC137, NEUROD1, RPL30, HLTF, EIF3M, PSMA3, TMEM106C, DYM, PPP1CA, HTRA1, MXRA7, JOSD1, MRFAP1L1, SH3BGR, RPL34, FOXO6, NACA, SLC25A46, YWHAH, COL24A1, TCERG1L, SYPL2, RFK, SAMD1, PSMB5, PPP1R3C, IGF2BP2, SMG8, TTLL7, HPRT1, C1orf115, ACSS1, APLP2, DAB1, AARS1, KHDRBS2, CLK1, FAM50A, PFKFB3, RIDA, CBX4, PSMC1, MPRIP, LGI1, ANKRD23, SDF2L1, GALNT17, MT1H, HCN1, ZNF213, RAPGEF4, ZNHIT3, TALDO1, HOPX, DOK6, TUBB, FDFT1, NGRN, SSR4, SV2A, STX18, FEM1C, PPP2R1A, SRP68, CEBPZ, UBE2N, INTS14, KCNS3, NKD2, HOMER1, MFHAS1, KDM5D, CIPC, CASKIN1, DNAJB11, CADPS2, ZNF195, SLC25A11, NELL2, SOD1, PCP4, SLC25A33, EFNA5, GPR37, HOOK2, PRAG1, SEMA5B, NRBF2, ARB2A, SLC9A6, FEZF2, NEUROD6, ZNHIT6, TBX19, MCAT, AP2S1, IRF9, ATP5F1B, LY6H, MAFF, LIX1, WDR19, ASB12, SRSF9, TTC8, DVL1, SATB2, MATK, UBAC2, SMIM12, GNPDA1, TSG101, LMO4, ZNF415, CUTC, CMIP, NFIL3, GPR83, EVI2A, ATP1B1, CTHRC1, KHDRBS3, MTPN, SRP9, ILKAP, FBF1, PARN, LAMB1, GATM, RGS7BP, AHSA1, MAP2K1, GRB14, RPS11, GGA3, ACTR1A, NTAQ1, ARMCX2, METTL23, CETN2, CCDC32, LIPG, ATP6V1H, ANKRD6, MRPS22, MICB, TAOK1, LMBRD1, CDC123, ANXA6, NPTX2, CREG1, SETBP1, MTHFD1, BCAS2, BCS1L, UTP18, CALB1, EGR3, CACNA2D3, EXOC3L2, SBK1, PWWP3B, FASTKD5, CAPNS1, DCPH1, EGR2, ASCC2, APOO, RELCH, VPS28, ERCC3, INTS10, KIT, THOC3, DISP2, MAD1L1, TMX2, MNT, UQCR10, SLC25A5, SYBU, CNPY2, PTPRO, NFU1, MAL2, POLR2G, POMT1, OCIAD2, LEPROTL1, DAD1, RYR2, UPF2, NKIRAS1, PANK4, ADSL, HIRA, PSMC3, PPP4R1, MT1X, HSP90AB1, ZNF532, ZFC3H1, HTATIP2, RHOA, PLPP6, SNX30, TMEM126B, RBP1, SPCS1, NFAT5, CRYGS, BCL6, TM9SF2, MRPL18, NBN, RAB22A, SPARCL1, ZDHHC22, WBP2, NAP1L5, CES4A, SGIP1, ZNF385A, ECHS1, FTL, POLR2H, KLHL34, AKR1C3, CSRP1, PTGS1, NDUFA13, NYAP1, ZBED8, POLD2, ATP6V0D1, GUK1, SEC13, OPHN1, ATIC, LTF, SYNGR3, CCT8, ANKDD1A, PAIP2, ACBD5, GPBP1, CTSD, CALY, PPIB, AP2A2, SMIM43, TOMM20, MRPL13, NDUFAF1, RAB9A, XRCC5, KLHDC2, PUM3, SLC35F3, PHYHIP, MRPS33, REEP5, MYL6, HHATL, PIK3R1, CDH13, KARS1, ARPC3, CDO1, RASGRF2, ZBTB21, HDHD2, ZNF593, PYGB, COPS5, FAM32A, EMC3, CLASRP, NR1D2, FLRT1, EIF3K, NDUFA8, YTHDF1, EIF3G, ZNF263, PTPRA, DRAM2, NUTF2, IFI30, LRP6, LPAR6, EEF2, BBX, PSAP, RNASEK, EMC7, SERPINI1, NSMCE1, SCCPDH, LRIF1, NIF3L1, PARP2, PLEKHA1, GATD3, RPS12, ABCC10, TMEM14A, LSM1, TMEM108, EMC2, WNK1, KL, EIF3H, RTF2, OPN3, ZNF462, ACP2, DYRK4, TFB2M, PABPC3, TMEM178A, CTR9, KDM1A, FCHSD2, AMZ2, MRPL27, ZFYVE16, NARS1, CCDC86, NAXE, POP4, CLDN10, HIVEP2, HIPK2, EIF6, SLC38A12, ERFE, AMOTL2, PMPCA, CZIB, TAF9, DIS3L, ERAL1, MRPL24, GTF2B, BBS2, G0S2, MEIS2, RBM10, MAT2B, SFPQ, UQCRC1, AKR1B1, GLCE, EPCAM, CCM2, ITGB3BP, TNFSF13B, RPL4, CRYAB, UNC50, ATP6V1D, TMED3, NAMPT, ERMN, PCCB, OXSR1, MBTPS1, RPL18, IFT20, ELL2, CAV2, CMAS, MYL12B, SLC25A6, AMFR, DNAJC7, TMT1B, CRMP1, GGCT, PRB2, SNRNP27, MED15, MAST3, RACK1, RAPGEFL1, B2M, IQSEC1, PIGU, RBX1, CDK7, DCHS1, GABARAP, ROMO1, FAM149A, TCAF1, HEBP2, INA, UBE2Q2, NECAP1, TOX3, THAP12, ZNF573, NGLY1, GFAP, CYP4F12, NAE1, RWDD2A, CA4, PIPOX, INPP1, PI4KA, PM20D2, NLRC5, RPL11, GDF1, LENEP, COTL1, ST8SIA2, ADCY8, PRPSAP1, SLC5A3, CIAPIN1, NMRAL1, CTNNAL1, HAUS3, KIAA0513, PFDN2, HMGCR, PFKM, TTC17, SYN3, MRM3, NOP10, OXSM, DDN, DAAM2, ACAD8, SLC17A6, NCAPD2, TMEM123, EPHB6, RNF149, UBA52, OPA1, GCNA, SORL1, SRSF5, CCNT1, APEX1, PET100, NUDT15, ASNS, FAM133B, LARP7, PTTG1, THYN1, ELAVL3, ACTMAP, GPI, MPND, IK, COQ3, NPTX1, NHP2, PPP1R16A, RABAC1, GAPDH, NPC2, EIF4B, TSPAN5, PSMD12, ORC3, UHMK1, PFN1, TCEA1, IFIT1, TMEM50A, PCDHB12, RRAGA, HADHB, MPV17L, TMEM212, INSIG2, HS3ST2, SRSF4, PHC1, TAF3, TSPAN3, RPS24, BLCAP, SNAPC1, ARX, DDX41, PREB, ALDH1A1, LAMA5, CD63, GABARAPL2, RNF157, STX8, ZNF608, SMYD2, TRO, MRPL32, COPS3, ELOVL4, CHGA, DUSP8, CCK, OAZ2, CPSF3, HYCC2, UQCRQ, GSAP, CCDC149, ZNF23, PAPSS1, PSMB7, PRKCZ, ARHGAP36, CLEC2L, FOXC1, SLC25A12, ZNF75A, CIB1, SLIRP, UTP6, SEC22A, NVL, PPID, LILRB1, SLC35B3, FOCAD, CDR2, WASF3, NDUFB5, ERC2, ZNF559, CDK5RAP3, RGS1, HNRNPM, TMED10, FKBP1B, CBLN2, CTSL, BBOX1, LHFPL6, KBTBD11, FLRT3, USP10, TTC9B, ZNF692, TF, NME7, HP1BP3, NUDT18, ALDH6A1, PMM1, CCDC3, HMGB3, CTNNBL1, ZBTB7A, MAP9, NRBP1, SOWAHA, ATP6AP1, KCNJ2, VSIG4, RPL3, DDIT4, FAM241B, ADSS2, ANXA5, CHCHD2, MRPS27, YWHAZ, STRADB, NDUFAB1, BIN1, AP2B1, COL5A2, GRM3, IRAK1BP1, ANO8, MRPL14, SNRPB, WASHC3, EPHA5, SNX27, TCEAL1, SH3RF1, NRDC, GSTM5, PSENEN, HSD17B7, RFLNB, EDF1, PGK1, SRI, ROBO3, PSMD14, MICU1, RPL17, BCAS1, ILF2, SPMIP5, CUL3, CHD1, ACAT2, SERPINE2, MORF4L1, ZNF738, SELENOS, ERH, UBXN7, RNF175, FAM229B, SYNPR, TMEFF2, SLC47A1, ATP6V1G2, EIPR1, UQCRH, CA9, BICRA, UFC1, NUDT9, ANAPC13, MSX1, CLSTN2, HMBOX1, PRC1, VMP1, PSMD2, CUEDC1, MTFR1L, ATP1B2, ANXA7, WIF1, MCCC1, RSPO3, ZNF562, MDH2, ZNF189, DNAJA1, ALG8, RNF13, SRP54, DEAF1, NDUFB6, NUP107, CDC42SE1, JPT1, RPS20, PMP2, EEF1A2, MED10, ARRDC4, PLXNB2, HLA-DPB1, NOP56, GOT2, ATP5PO, PRIMA1, PRDX1, PTN, S100A13, NAA20, NSA2, RCAN2, MTMR4, NDUFA1, CYB5D1, NMRK1, THTPA, NDUFV1, NUDT19, TAF7, TRIP12, AGL, CDK5R1, MRPS7, ZCCHC17, KIFAP3, ARF5, IPCEF1, BCL9L, SNRNP35, ISG15, RNASE1, PRPF18, SF3B4, RGS4, CASC3, CHAC1, ANKRD39, SYT1, PCID2, SKI, INTU, EFNB2, HAPLN4, SLX4IP, ITGB1BP1, HMGN2, TFEB, LDLRAD3, NUP85, ODAD1, CXCL14, GSTA4, GPX4, CRLF3, SLC25A4, TOMM34, MAGED1, PHACTR1, OTOGL, KCNK1, NXPH1, TIGD7, TGS1, LTA4H, MRPL16, GNPTG, SCPEP1, SLC26A8, MTX2, LMO3, ZSCAN21, KPTN, BEX5, DOCK3, EIF4A1, POLR2I, SGCE, TIMMDC1, RPS6KC1, GPR22, BFAR, GAREM1, ALKBH3, PTPRK, AGAP1, PFKP, TOB2, KLK7, PAIP2B, POP5, SCRG1, SHOC2, GNPDA2, GABRB1, LMO2, KRTAP9-3, NEFH, NCCRP1, NEK8, RAP1GAP, TMEM176A, PRPF3, C14orf119, NEGR1, ZNF664, COL6A3, WFDC12, NARF, FAU, ACTR6, DDT, ZNF627, SF3A2, LCMT1, QTRT1, PENK, NXN, MTOR, TNFRSF14, MAP4K3, RHOU, NDUFA9, TP53BP2, OSBPL8, PPT1, RIPOR2, CUEDC2, VPS45, CMTM7, ARV1, CTBP1, SNRPD2, SLC35F1, TRIM47, SDF2, S100A6, GMPR2, RALYL, GABBR1, HS3ST1, ATRAID, AAK1, SRRM1, NAV1, UBC, ACTG1, RHOB, CREBRF, ELMO1, TMEM135, NXPH3, AGO3, DMXL2, SDR16C5, OAZ1, STMN2, DIRAS2, XRCC2, MT3, PCBP1, TBC1D7, EP300, CDK5RAP1, FN3KRP, MRPS35, NDUFB4, SLC71A2, MLIP, RYR3, HNRNPL, PNMA8B, SEMA4C, GPX2, RIMBP2, ECH1, TMEM132D, TSHZ3, CSDC2, LYSMD4, HINT1, ZNF18, RBMX, ZNF337, MSL2, RNF139, ELFN2, CSRNP3, SHROOM2, PJA1, TCEAL3, ZBED5, PCMTD2, ALDH8A1, NME4, IDH3A, CDK5, SMURF2, CKS2, EFCAB7, SPINT2, ENPP2, NSDHL, MAD2L1BP, SLC2A6, TSPAN7, MAP2K4, MT1M, OXA1L, ARMH4, RBM6, SNAP91, EPDR1, ATAD1, CIRBP, ADIPOR1, CEP97, NDUFAF2, STT3A, C1QB, RAB5IF, TBC1D19, HSPA2, RNPEP, TAF1L, SSBP3, RPL27A, DIPK1A, L1CAM, GPS2
Column: 1752-0509-7-51-S1.xlsx-SuppTab1-Symbol
Caption: Utilizing a false discovery rate of <0.05, we found that 2**1**  Additional file 1: Table S1All differentially expressed genes (FDR<0.05) between AD and control  Click here for file

Paper: PMC3702487 (part 2 of 2)
